Paper: PMC11260862
Gene lists read by software from the paper's tables and supplementary files (Rummagene). Names were converted to human gene symbols, whatever the organism studied; row order is not kept.

Column: mmc5.xlsx-PRE-POST_OEA-Protein
Genes (66): ADA, AXIN1, CCL11, CCL13, CCL19, CCL2, CCL20, CCL23, CCL25, CCL28, CCL3, CCL4, CCL7, CCL8, CD244, CD274, CD40, CD5, CD6, CD8A, CDCP1, CSF1, CST5, CX3CL1, CXCL1, CXCL10, CXCL11, CXCL5, CXCL6, CXCL8, CXCL9, DNER, FGF19, GDNF, HGF, IFNG, IL10, IL10RA, IL10RB, IL12B, IL17A, IL17C, IL18, IL6, IL7, KITLG, LIFR, LTA, MMP10, NGF, NTF3, OSM, S100A12, SIRT2, SLAMF1, STAMBP, SULT1A1, TGFA, TNF, TNFRSF11B, TNFRSF9, TNFSF10, TNFSF11, TNFSF12, TNFSF14, VEGFA

Column: mmc5.xlsx-PRE-POST_LEA-Protein; mmc5.xlsx-PRE-REF_LEA-Protein; mmc5.xlsx-OEA_cahgnes_with_acute_exercise-Protein
Genes (65): ADA, AXIN1, CCL11, CCL13, CCL19, CCL2, CCL20, CCL23, CCL25, CCL28, CCL3, CCL4, CCL8, CD244, CD274, CD40, CD5, CD6, CD8A, CDCP1, CSF1, CST5, CX3CL1, CXCL1, CXCL10, CXCL11, CXCL5, CXCL6, CXCL8, CXCL9, DNER, FGF19, GDNF, HGF, IFNG, IL10, IL10RA, IL10RB, IL12B, IL17A, IL17C, IL18, IL6, IL7, KITLG, LIFR, LTA, MMP10, NGF, NTF3, OSM, S100A12, SIRT2, SLAMF1, STAMBP, SULT1A1, TGFA, TNF, TNFRSF11B, TNFRSF9, TNFSF10, TNFSF11, TNFSF12, TNFSF14, VEGFA

Column: mmc5.xlsx-LEA_cahnges_with_acute_exercise-Protein
Genes (66): ADA, AXIN1, CCL11, CCL13, CCL19, CCL2, CCL20, CCL23, CCL25, CCL28, CCL3, CCL4, CCL8, CD244, CD274, CD40, CD5, CD6, CD8A, CDCP1, CSF1, CST5, CX3CL1, CXCL1, CXCL10, CXCL11, CXCL5, CXCL6, CXCL8, CXCL9, DNER, FGF19, GDNF, HGF, IFNG, IL10, IL10RA, IL10RB, IL12B, IL17A, IL17C, IL18, IL6, IL7, KITLG, LIFR, LTA, MMP10, NGF, NTF3, OSM, S100A12, SIRT2, SLAMF1, STAMBP, SULT1A1, TGFA, TNF, TNFRSF11B, TNFRSF9, TNFSF10, TNFSF11, TNFSF12, TNFSF14, TSLP, VEGFA
